Paper: PMC11748541
Source: Rummagene, which extracts columns of genes from supplementary tables. Genes are given as human symbols even where the study used another organism, and not in the table's order.

Column: msystems.00457-24-s0004.xlsx-Sheet1-Supplementary_Table_S2_Differentially_expressed_genes_in_human_glioma_tissues
Genes (591): AACS, ABCA1, ABCB4, ABCC12, ABCC3, ABCD1, ABCG4, ABCG8, ABLIM2, ACO2, ACOT7, ACTL6A, ACTR1B, ACTR3B, ACVR1B, ADCY1, ADRA1B, ADRA2A, ADRA2C, AGAP2, AGAP3, AIM2, AK5, AMPH, ANTXR1, ANXA2, AP1G2, AP3B2, AP3M2, APCDD1L, APOBEC3C, ARAF, ARF3, ARHGDIG, ARRB1, ASS1, ATP1A3, ATP1B1, ATP2B1, ATP2B2, ATP2B3, ATP4A, ATP6V0A1, ATP6V0C, ATP6V0E1, ATP6V1A, ATP6V1B2, ATP6V1C1, ATP6V1D, ATP6V1E1, ATP6V1G2, ATP6V1H, B3GNT4, B3GNT7, B4GALNT3, B4GAT1, BAG4, BAIAP2, BAMBI, BCL2L2, BHMT, BLM, BMF, BMP8B, C1R, C4A, C4B, CA4, CA7, CACNA1E, CACNA1I, CACNA2D3, CACNB3, CACNB4, CACNG3, CACNG4, CACYBP, CALB1, CALHM1, CALM1, CALY, CAMK1D, CAMK1G, CAMK2A, CAMK2B, CAMK2G, CAMK4, CAMKK1, CAMKK2, CARD8, CASP4, CCK, CCKBR, CCL28, CCNA1, CCND1, CD44, CD74, CD79A, CDK4, CDK5, CDK5R1, CDKN2B, CDKN2D, CFI, CHRM1, CHRM2, CHRM4, CHRNA2, CHRNB2, CHRNB3, CHST1, CHST14, CHST3, CHSY3, CIDEA, CIITA, CKMT1A, CKMT1B, CKMT2, CLCN4, CLEC4M, CMAS, CNTNAP1, CNTNAP2, COA4, COL10A1, COL25A1, COL26A1, COL4A1, COL8A1, COX7A2L, CPEB3, CPLX1, CPLX2, CREB3L2, CREB3L3, CRHR2, CRTC1, CSF1, CST1, CX3CL1, CYP26A1, CYP46A1, CYP4X1, DAB2, DCTN1, DGAT2, DGKB, DGKE, DGKQ, DGKZ, DISP1, DLG3, DLG4, DLGAP1, DNAJB11, DNAJC5, DNAJC5G, DNAJC6, DNM1, DRD1, DRD5, DTX3L, DUSP3, DUSP8, DYNC1I1, DYNLT1, EDA2R, EEF1A2, EFNA3, EFNA5, EHD4, EIF4E1B, EIF4EBP1, ELK1, ELOVL4, ENO2, ENTPD3, EPHA4, EPHA8, EPHB6, EPHX4, EPN3, FAAH, FABP3, FBXW7, FGF16, FLNA, FLT3LG, GABARAPL1, GABBR2, GABRA1, GABRA5, GABRA6, GABRB2, GABRD, GABRG2, GABRG3, GALNT10, GALNT17, GALNT18, GALNT5, GALNT9, GALNTL6, GBP2, GDA, GDF15, GDNF, GIT1, GJD2, GLRA2, GLS, GLS2, GNB5, GNG13, GNG3, GNL3L, GOT1, GOT2, GPHN, GPI, GPR83, GPX7, GREM2, GRIN1, GRIN2A, GRIN2B, GRIN3A, GRM1, GRM2, GSK3A, HCN1, HCN2, HCN4, HEY2, HIP1, HIPK4, HLA-DMA, HLA-DOA, HLA-DPA1, HLA-DPB1, HLA-DQA1, HLA-DRA, HMGA2, HMGCLL1, HNF4A, HOMER1, HOMER2, HOXA1, HPRT1, HRH3, HS3ST2, HSPG2, HSPH1, HTR1D, HTR1E, HTR2A, HTR2C, HTR3B, HTR5A, HTR6, IDS, IFI16, IFI30, IL12RB2, IL1RAP, IL20RB, IL2RA, IL34, INPP4A, INPP4B, INPP5A, INPP5J, INPPL1, IQSEC2, IQSEC3, ITGB3, ITPKA, ITPR1, JAG2, KCNA4, KCNC3, KCNJ12, KCNJ3, KCNJ4, KCNJ6, KCNJ9, KCNN1, KCNQ3, KCNQ5, KIF3A, KIF5A, KIF5C, KLC1, KLC2, KLRK1, KRT17, L2HGDH, LAMA4, LANCL1, LARGE1, LCAT, LIF, LIMD1, LMNA, LMO7, LPCAT4, LRRC4, LYPD6B, MAML2, MAN2B1, MAP1A, MAP1S, MAP2K1, MAP2K4, MAP3K1, MAP3K10, MAP4K2, MAPK1, MAPK10, MAPK15, MAPK3, MAPK8IP2, MAPKAPK2, MAS1, MATK, MCHR2, MDH1, MEF2C, MEF2D, MGAT5B, MMP2, MNX1, MPZL1, MRC2, MYC, NAGLU, NAGPA, NAPA, NCALD, NCEH1, NCOA7, NDUFA5, NDUFAF4, NECTIN1, NEDD4L, NEFH, NEFL, NEFM, NEGR1, NFKB2, NGEF, NLK, NMNAT2, NOS1AP, NOTCH1, NPFFR2, NR5A2, NRG3, NRG4, NSF, NTN1, NUP214, NUP37, OGDHL, OPRD1, OPRK1, OPRL1, OPRM1, OR2W3, OSMR, OXCT1, P2RX5, P2RY10, P4HA3, PABPC1L, PAFAH1B1, PAK1, PARD6A, PARP4, PAX7, PCLO, PDE1A, PDE1B, PDE2A, PDE4A, PDIA4, PDK3, PDXK, PEX5L, PGM2, PGM2L1, PGP, PHLPP2, PHYKPL, PI4K2B, PI4KA, PIK3CB, PIN1, PINK1, PIP4K2B, PIP4K2C, PIP5K1B, PIP5K1C, PKD2L1, PLAU, PLCB3, PLCB4, PLCH1, PLCH2, PLEKHG5, PLEKHM2, PLK2, PLOD3, PLPP4, PLXNA3, PNLDC1, POLD1, PPIP5K1, PPM1A, PPP1R14A, PPP1R3B, PPP1R3F, PPP2R5B, PPP3CA, PPP3CB, PPP3R1, PRB2, PRDM2, PRKAG2, PRKAR1B, PRKAR2B, PRKCB, PRKCE, PRKCG, PRKCZ, PRKN, PROS1, PRPF19, PRSS3, PSD, PSD3, PTH2R, PTK2B, PTPN5, PTPRN, PTPRN2, PTPRR, PYGL, QDPR, RAB11FIP5, RAB13, RAB27B, RAB3A, RACK1, RAP1GAP, RAPGEF4, RASAL1, RASGRF2, RASGRP2, RBL1, RCAN2, RELN, REST, RFK, RGS14, RHOBTB2, RIMKLA, RIMS1, RIMS2, RND1, RNF41, RPS2, RPS27L, RSPO3, RTN3, RTN4, RUNX1, RXFP1, RYR2, S100A10, S1PR2, S1PR5, SCN2A, SCTR, SDR16C5, SEC11A, SEC61A1, SEMA4A, SEMA4D, SEMA4F, SEMA5A, SERPIND1, SFRP4, SH2D1B, SH3BP2, SHANK1, SHANK3, SHC4, SIGLEC1, SIRPA, SLC12A5, SLC17A7, SLC18A3, SLC22A8, SLC26A4, SLC39A1, SLC39A10, SLC4A2, SLC5A5, SLC6A12, SLC6A7, SLC7A8, SLC8A1, SLC8A2, SLC9A6, SLIT3, SMAD6, SNAP25, SNCA, SPDYE1, SPTBN2, SSTR2, SSTR3, SSTR4, SSX2IP, STAG1, STAR, STAT3, STAT4, STK10, STX1A, STX1B, STXBP1, SUCLA2, SV2A, SV2B, SYNJ1, SYT1, TAC3, TACR2, TGFBR1, THOC3, THRB, TIMP1, TLN1, TLN2, TNFRSF10B, TNFRSF12A, TNFRSF25, TNNT2, TOLLIP, TOMM40L, TP53I3, TRAF4, TREH, TRIM37, TRPM8, TRPV6, TUBA3D, TUBA4A, TUBA8, TUBB4A, TYRP1, UBA7, UBE2QL1, UCHL1, UNC13C, UNC5A, UNC5D, VAMP1, VAMP2, VANGL1, VIP, VIPR1, WASF1, WDR7, WEE1, WNT10B, WNT2, YWHAB, YWHAG, YWHAH, YWHAZ, ZFP36L2, ZFYVE9, ZNF300, ZNF354C, ZNF480, ZNF621

Column: msystems.00457-24-s0004.xlsx-Sheet1-Unnamed_1
Genes (593): AACS, ABCA1, ABCB4, ABCC12, ABCC3, ABCD1, ABCG4, ABCG8, ABLIM2, ACO2, ACOT7, ACTL6A, ACTR1B, ACTR3B, ACVR1B, ADCY1, ADRA1B, ADRA2A, ADRA2C, AGAP2, AGAP3, AIM2, AK5, AMPH, ANTXR1, ANXA2, AP1G2, AP3B2, AP3M2, APCDD1L, APOBEC3C, ARAF, ARF3, ARHGDIG, ARRB1, ASS1, ATP1A3, ATP1B1, ATP2B1, ATP2B2, ATP2B3, ATP4A, ATP6V0A1, ATP6V0C, ATP6V0E1, ATP6V1A, ATP6V1B2, ATP6V1C1, ATP6V1D, ATP6V1E1, ATP6V1G2, ATP6V1H, B3GNT4, B3GNT7, B4GALNT3, B4GAT1, BAG4, BAIAP2, BAMBI, BCL2L2, BHMT, BLM, BMF, BMP8B, C1R, C4A, C4B, CA4, CA7, CACNA1E, CACNA1I, CACNA2D3, CACNB3, CACNB4, CACNG3, CACNG4, CACYBP, CALB1, CALHM1, CALM1, CALY, CAMK1D, CAMK1G, CAMK2A, CAMK2B, CAMK2G, CAMK4, CAMKK1, CAMKK2, CARD8, CASP4, CCK, CCKBR, CCL28, CCNA1, CCND1, CD44, CD74, CD79A, CDK4, CDK5, CDK5R1, CDKN2B, CDKN2D, CFI, CHRM1, CHRM2, CHRM4, CHRNA2, CHRNB2, CHRNB3, CHST1, CHST14, CHST3, CHSY3, CIDEA, CIITA, CKMT1A, CKMT1B, CKMT2, CLCN4, CLEC4M, CMAS, CNTNAP1, CNTNAP2, COA4, COL10A1, COL25A1, COL26A1, COL4A1, COL8A1, COX7A2L, CPEB3, CPLX1, CPLX2, CREB3L2, CREB3L3, CRHR2, CRTC1, CSF1, CST1, CX3CL1, CYP26A1, CYP46A1, CYP4X1, DAB2, DCTN1, DGAT2, DGKB, DGKE, DGKQ, DGKZ, DISP1, DLG3, DLG4, DLGAP1, DNAJB11, DNAJC5, DNAJC5G, DNAJC6, DNM1, DRD1, DRD5, DTX3L, DUSP3, DUSP8, DYNC1I1, DYNLT1, EDA2R, EEF1A2, EFNA3, EFNA5, EHD4, EIF4E1B, EIF4EBP1, ELK1, ELOVL4, ENO2, ENTPD3, EPHA4, EPHA8, EPHB6, EPHX4, EPN3, FAAH, FABP3, FBXW7, FGF16, FLNA, FLT3LG, GABARAPL1, GABBR2, GABRA1, GABRA5, GABRA6, GABRB2, GABRD, GABRG2, GABRG3, GALNT10, GALNT17, GALNT18, GALNT5, GALNT9, GALNTL6, GBP2, GDA, GDF15, GDNF, GIT1, GJD2, GLRA2, GLS, GLS2, GNB5, GNG13, GNG3, GNL3L, GOT1, GOT2, GPHN, GPI, GPR83, GPX7, GREM2, GRIN1, GRIN2A, GRIN2B, GRIN3A, GRM1, GRM2, GSK3A, HCN1, HCN2, HCN4, HEY2, HIP1, HIPK4, HLA-DMA, HLA-DOA, HLA-DPA1, HLA-DPB1, HLA-DQA1, HLA-DRA, HMGA2, HMGCLL1, HNF4A, HOMER1, HOMER2, HOXA1, HPRT1, HRH3, HS3ST2, HSPG2, HSPH1, HTR1D, HTR1E, HTR2A, HTR2C, HTR3B, HTR5A, HTR6, IDS, IFI16, IFI30, IL12RB2, IL1RAP, IL20RB, IL2RA, IL34, INPP4A, INPP4B, INPP5A, INPP5J, INPPL1, IQSEC2, IQSEC3, ITGB3, ITPKA, ITPR1, JAG2, KCNA4, KCNC3, KCNJ12, KCNJ3, KCNJ4, KCNJ6, KCNJ9, KCNN1, KCNQ3, KCNQ5, KIF3A, KIF5A, KIF5C, KLC1, KLC2, KLRK1, KRT17, L2HGDH, LAMA4, LANCL1, LARGE1, LCAT, LIF, LIMD1, LMNA, LMO7, LPCAT4, LRRC4, LYPD6B, MAML2, MAN2B1, MAP1A, MAP1S, MAP2K1, MAP2K4, MAP3K1, MAP3K10, MAP4K2, MAPK1, MAPK10, MAPK15, MAPK3, MAPK8IP2, MAPKAPK2, MAS1, MATK, MCHR2, MDH1, MEF2C, MEF2D, MGAT5B, MMP2, MNX1, MPZL1, MRC2, MYC, NAGLU, NAGPA, NAPA, NCALD, NCEH1, NCOA7, NDUFA5, NDUFAF4, NECTIN1, NEDD4L, NEFH, NEFL, NEFM, NEGR1, NFKB2, NGEF, NLK, NMNAT2, NOS1AP, NOTCH1, NPBWR1, NPFFR2, NR5A2, NRG3, NRG4, NSF, NTN1, NUP214, NUP37, OGDHL, OPRD1, OPRK1, OPRL1, OPRM1, OR2W3, OSMR, OXCT1, P2RX5, P2RY10, P4HA3, PABPC1L, PAFAH1B1, PAK1, PAK6, PARD6A, PARP4, PAX7, PCLO, PDE1A, PDE1B, PDE2A, PDE4A, PDIA4, PDK3, PDXK, PEX5L, PGM2, PGM2L1, PGP, PHLPP2, PHYKPL, PI4K2B, PI4KA, PIK3CB, PIN1, PINK1, PIP4K2B, PIP4K2C, PIP5K1B, PIP5K1C, PKD2L1, PLAU, PLCB3, PLCB4, PLCH1, PLCH2, PLEKHG5, PLEKHM2, PLK2, PLOD3, PLPP4, PLXNA3, PNLDC1, POLD1, PPIP5K1, PPM1A, PPP1R14A, PPP1R3B, PPP1R3F, PPP2R5B, PPP3CA, PPP3CB, PPP3R1, PRB2, PRDM2, PRKAG2, PRKAR1B, PRKAR2B, PRKCB, PRKCE, PRKCG, PRKCZ, PRKN, PROS1, PRPF19, PRSS3, PSD, PSD3, PTH2R, PTK2B, PTPN5, PTPRN, PTPRN2, PTPRR, PYGL, QDPR, RAB11FIP5, RAB13, RAB27B, RAB3A, RACK1, RAP1GAP, RAPGEF4, RASAL1, RASGRF2, RASGRP2, RBL1, RCAN2, RELN, REST, RFK, RGS14, RHOBTB2, RIMKLA, RIMS1, RIMS2, RND1, RNF41, RPS2, RPS27L, RSPO3, RTN3, RTN4, RUNX1, RXFP1, RYR2, S100A10, S1PR2, S1PR5, SCN2A, SCTR, SDR16C5, SEC11A, SEC61A1, SEMA4A, SEMA4D, SEMA4F, SEMA5A, SERPIND1, SFRP4, SH2D1B, SH3BP2, SHANK1, SHANK3, SHC4, SIGLEC1, SIRPA, SLC12A5, SLC17A7, SLC18A3, SLC22A8, SLC26A4, SLC39A1, SLC39A10, SLC4A2, SLC5A5, SLC6A12, SLC6A7, SLC7A8, SLC8A1, SLC8A2, SLC9A6, SLIT3, SMAD6, SNAP25, SNCA, SPDYE1, SPTBN2, SSTR2, SSTR3, SSTR4, SSX2IP, STAG1, STAR, STAT3, STAT4, STK10, STX1A, STX1B, STXBP1, SUCLA2, SV2A, SV2B, SYNJ1, SYT1, TAC3, TACR2, TGFBR1, THOC3, THRB, TIMP1, TLN1, TLN2, TNFRSF10B, TNFRSF12A, TNFRSF25, TNNT2, TOLLIP, TOMM40L, TP53I3, TRAF4, TREH, TRIM37, TRPM8, TRPV6, TUBA3D, TUBA4A, TUBA8, TUBB4A, TYRP1, UBA7, UBE2QL1, UCHL1, UNC13C, UNC5A, UNC5D, VAMP1, VAMP2, VANGL1, VIP, VIPR1, WASF1, WDR7, WEE1, WNT10B, WNT2, YWHAB, YWHAG, YWHAH, YWHAZ, ZFP36L2, ZFYVE9, ZNF300, ZNF354C, ZNF480, ZNF621

Column: msystems.00457-24-s0006.xlsx-Fn_vs_PBS-Supplementary_Table_4_Differentially_expressed_genes_in_mouse_tumor_tissues
Genes (156): ABHD14A-ACY1, AKR1B15, ARMS2, BCL2A1, BEST1, BGN, BIRC3, BMI1, BMP4, BST2, C13orf46, C22orf15, C3, CA5B, CALHM1, CCDC178, CCL2, CDH15, CDH4, CEBPD, CEL, CELA1, CGB2, CHI3L1, CHST6, CLSTN2, COL8A2, COL9A3, COMMD3-BMI1, CSF2, CSF3, CXCL1, CXCL2, CYP1B1, DISC1, DLX5, DNAJC25-GNG10, DOC2A, DUSP8, ERN1, ETS2, FAM107A, FGD3, FGFR4, FILIP1, FOSB, GALNT3, GBP4, GIMAP2, GLT8D2, GNG4, GOLGA8G, GPR75, GPRC5B, H2AB3, HOXB13, HOXB5, HSD11B1, HSFX2, IFI27, IFI6, IFIT1, IFITM1, IGF1, IL18, IL1B, IL1RN, INHBC, IRAG2, IRF1, ISG15, KCNA3, KLRC1, KRT14, KRT3, LRCOL1, LRRN3, LRTM3, MAP4K1, MGAT4C, MMP12, MUSTN1, MYPN, NFKB1, NNMT, NPIPA7, NPY2R, NR4A3, NRG1, NTSR1, NUAK2, OAS1, OAS2, OIT3, OLFM2, PCDHGC4, PDPN, PEDS1-UBE2V1, PLA2G4B, PLPP3, PNCK, PPP1R1B, PPP4R4, QRICH2, RAET1L, RAPSN, RGS9, RNF144B, RNF169, RSAD2, RSPO3, S100A4, SAMD4A, SELENBP1, SERPINB2, SETDB2-PHF11, SHISAL1, SLC12A7, SLC14A2, SLC25A34, SLC35G3, SLC7A5, SLC7A6OS, SLC8A2, SLFNL1, SMIM5, SNCB, SNRPN, SOD2, SORBS1, SORL1, SPACDR, SPDEF, ST3GAL1, STAT4, STOX2, TAF4B, TAS1R3, TESMIN, TFAP2B, TMEM204, TMEM266, TNF, TNFAIP2, TNFAIP6, TNFAIP8L2-SCNM1, TNFRSF9, TNIP3, URGCP-MRPS24, UTP14C, UTS2B, WFDC1, WTAP, XAF1, ZNF660, ZNF714

Column: msystems.00457-24-s0006.xlsx-Fn_vs_Fn_MTZ-Supplementary_Table_4_Differentially_expressed_genes_in_mouse_tumor_tissues
Genes (237): ABTB2, ACSBG1, ADAM28, ADAMTS14, ADCY10, ADGRB1, ADSS1, AK8, AKR1B15, ALK, AMY1C, ANKRD55, APOD, ARG1, ARG2, ATF3, ATP2A3, BCL2A1, BCL3, BDKRB1, BEST1, BIRC3, C11orf96, C1QTNF1, C1QTNF9, C1R, C1S, C2, C3, CALCRL, CAVIN2, CBS, CCDC158, CCDC169, CCL2, CCL24, CCN4, CCN5, CCNG2, CEBPB, CEBPD, CEMIP, CH25H, CHI3L1, CHRNA1, CHURC1-FNTB, CLDN1, CLDN14, CLDN4, CLEC2B, CNTF, COMMD3-BMI1, CPN2, CRACDL, CSF2, CSF3, CTH, CXCL1, CXCL2, CXCL3, CXCL8, DACT1, DCAF4L2, DHRS13, DRICH1, DTX4, DUSP8, EDNRB, EFHC2, EGR2, ELOVL3, ENDOU, ERN1, ESM1, F3, FGF14, FOLR3, FOSB, GBP4, GCGR, GCNT7, GFAP, GNA15, GOLGA8G, GPRC5B, GTSF1L, HBA1, HELB, HSD11B1, HSPA6, HTATIP2, ICAM1, ICAM5, IER3, IFITM1, IL18, IL1A, IL1B, IL1RN, IL34, IL36RN, IL4I1, IL6, IRAK2, IRF1, IRS2, ISY1-RAB43, JDP2, JUNB, KCNA3, KCNB1, KLHL23, KLHL38, KTI12, LBH, LIF, LIMS4, LRCOL1, LRRC15, LRRN3, LRTM3, LSMEM1, MAP3K8, MARCHF4, MCHR1, MCTP2, MICOS10-NBL1, MMP12, MMP3, MSC, MYOM1, NACA2, NDNF, NFATC4, NFKB1, NFKB2, NFKBIA, NFKBIZ, NMB, NNMT, NPIPA8, NPIPB4, NUAK2, OLFM2, OR7D2, OTUD1, P3H2, PCDHGA10, PCDHGA3, PDE1B, PDPN, PEAR1, PEDS1-UBE2V1, PGAM4, PGM2L1, PI3, PLAAT2, PLPP3, PMP2, PNLIPRP3, PNRC1, POC1B-GALNT4, PPP4R4, PRDM1, PRPH, PRR35, PTGES, PTGS1, PTGS2, PTPRN, PTX3, RAET1L, RARRES1, RBM14-RBM4, RELB, RNF144B, RPL36A-HNRNPH2, RRAD, RSPO2, RSPO3, SERPINA6, SERPINB2, SLAMF8, SLC12A7, SLC14A2, SLC35G3, SLC38A5, SLC39A14, SLC51B, SLC7A11, SLFNL1, SLITRK6, SMAD7, SNX15, SOD2, SORBS1, SOX4, SOX5, SPI1, SPP2, SULT1C2, SYNDIG1, SYT7, TACR1, TAF7L, TAFA3, TBC1D3, TCIM, TGFBI, TLR2, TMEM132A, TMEM151B, TMEM273, TMEM45A, TNF, TNFAIP2, TNFAIP3, TNFAIP6, TNFAIP8L2-SCNM1, TNFRSF9, TNIP1, TNIP3, TNNT3, TREM1, TRIML2, TWIST1, UTP14C, UTS2B, VASN, VCAM1, VSTM4, WFDC3, WNT2, WTAP, YPEL2, YPEL4, ZC3H12A

Column: msystems.00457-24-s0006.xlsx-Fn_MTZ_vs_MTZ-Supplementary_Table_S4_Differentially_expressed_genes_in_mouse_tumor_tissues
Genes (106): ACOD1, ADAMTSL5, ADCY10, ADGRB1, ALK, ALOX5AP, ANKRD18B, APOD, AQP4, BAAT, BMF, C11orf21, C19orf38, C19orf73, CACNA2D4, CCDC192, CCN4, CCN5, CDK18, CEMIP, CLDN1, COL25A1, CPN2, CRYBA4, CTH, DISC1, DNAJC25-GNG10, DRICH1, DYDC2, F8A2, F8A3, GARIN5A, GFAP, GLIPR1L2, GOLGA7B, GPRC5B, GPRC5D, HCST, HEY1, HLA-DQB1, HSPB7, HSPE1-MOB4, HTATIP2, IGFBP5, ISY1-RAB43, JDP2, KBTBD12, KCNQ4, KLHL23, KLHL38, KLRK1, KRT32, LRRC7, MAP7D2, MC4R, MMP13, MMP24-AS1-EDEM2, MRLN, NBPF3, NICOL1, NLRP14, NRL, PCDHGA3, PCDHGA6, PCDHGA7, PCDHGC4, PDE4C, PGBD3, PHYHIPL, PKD1L2, PLXNA4, PRF1, PTGFR, PYROXD1, RAD21L1, RAP1GAP2, RBM14-RBM4, RIMBP3, RUNX1T1, SALL4, SEPTIN5, SESN3, SLC16A10, SLC23A3, SLC26A4, SLC38A4, SLC38A5, SLC39A2, SLC6A9, SLC7A11, SLITRK6, SMAD6, SOX4, SPDEF, SPI1, STAC2, TENT5C, TG, TMEFF1, TMEM89, TNFSF15, TP53AIP1, TPTEP2-CSNK1E, YPEL2, YPEL4, ZNF559-ZNF177
